Paper: PMC3079804
Gene lists read by software from the paper's tables and supplementary files (Rummagene). Names were converted to human gene symbols, whatever the organism studied; row order is not kept.

Column: v1.xml-Table_2-Unnamed_0
Genes (35): TIMM10 ARFGAP3 NUP93 ERP29 FKBP14 FKBP11 PPIL3 TRAM1 SNX4 RAB9B NUP133 ATE1 LRSAM1 PSMB10 EXOC8 SEC63 RAB21 SNX11 RBSN PSMA2 UBE2L3 COG8 APPBP2 NASP TAP1 CBX8 PFDN5 CCT6A USP18 CCS IPO8 UBE2D2 ANAPC2 CUL4A ITCH
